Gene lists read by software from the paper's tables and supplementary files (Rummagene). Names were converted to human gene symbols, whatever the organism studied; row order is not kept.

Genes (6): MYL9, SLC25A4, KCNMA1, B2M, ATP1A2, CHRM1
Column: mmr-20-03-2209.nxml--Gene_name
Caption: for the amplification of target genes and the reference gene GAPDH are presented in **Table II**  Primer sequences used for reverse transcription-quantitative PCRB2MPART1MYL9KCNMA1CHRM1SLC25A4ATP1A2

Paper: PMC6691204
